Paper: PMC7912796
Gene lists read by software from the paper's tables and supplementary files (Rummagene). Names were converted to human gene symbols, whatever the organism studied; row order is not kept.

Column: pharmaceuticals-14-00113.nxml--SNP_Formulation_No
Caption: EE%, the particle size (Y2: PS) and zeta potential (Y3: ZP). As represented in **Table 4**  The measured responses of prepared drug-SLNs according to 23 factorial designF1F2F3F4F5F6F7F8
Genes (6): ATP5PF, F2, F3, F5, F7, F8
